Paper: PMC5032245
Gene lists read by software from the paper's tables and supplementary files (Rummagene). Names were converted to human gene symbols, whatever the organism studied; row order is not kept.

Column: 13059_2016_1053_MOESM8_ESM.xlsx-Sheet1-Ensembl
Genes (850): A2M, AAGAB, ABCA2, ABCA3, ABCB1, ABCC10, ABCD4, ABHD17A, ABHD17C, ABHD6, ABTB1, ACAA2, ACSL5, ACSS1, ACSS2, ACTN1, ACTN3, ACTR5, ADAM22, ADCY9, ADGRG1, ADGRG5, ADHFE1, ADRB2, AGA, AGAP1, AGFG2, AGPAT4, AHNAK, AIFM2, AJM1, ALDH18A1, ALDH1B1, ALG1, ALOX5, ALPK1, ALPL, AMZ2, ANAPC5, ANKMY1, ANKMY2, ANXA4, ANXA6, AP2B1, APOBEC3A, APOBEC3C, APOBEC3D, APOBEC3F, APOBEC3G, APOBEC3H, AQP9, ARAP1, ARF6, ARHGAP10, ARHGAP11A, ARHGAP27, ARHGAP35, ARHGEF12, ARHGEF28, ARL11, ARL4C, ARL6IP1, ARMH3, ARPC5L, ASCL2, ATG16L1, ATL1, ATOSB, ATP1A3, ATP1B3, ATP2B4, ATP6V1B2, ATPAF1, ATXN10, AUTS2, B3GAT1, B4GALT2, B4GALT3, BASP1, BATF, BBS9, BCAP29, BCL3, BCL7B, BFAR, BFSP1, BIN1, BLMH, BMP1, BPNT1, BRD9, BTBD6, BTG3, BTN3A3, BUB3, C11orf21, C12orf75, C19orf12, C1orf21, C1orf216, C3orf18, C5AR1, C5AR2, C8G, C8orf33, CACNA2D2, CACNB3, CADM1, CADM4, CALHM2, CALM1, CALR, CAMK2N1, CAMKK2, CANT1, CAPN2, CAPRIN2, CARD11, CARNS1, CASP7, CBLB, CC2D1B, CCDC102A, CCDC136, CCDC88C, CCDC92, CCNJL, CCR5, CCR7, CD2, CD244, CD248, CD320, CD3E, CD3G, CD6, CD70, CD81, CD8A, CD8B, CD96, CDC14B, CDC25B, CDCA7, CDHR1, CDK5RAP1, CDKN2A, CEP128, CEP250, CEP78, CEP89, CFAP157, CFH, CHST10, CHST12, CIMAP2, CLCF1, CLDND2, CLPTM1L, CLSTN3, CLUH, CMC1, CMKLR1, CNOT11, CNOT9, COL6A2, COPS7B, COQ10A, CPQ, CRACR2A, CROT, CRTAM, CRYBG2, CSF3R, CSNK1E, CSNK2A2, CSTF1, CTBP1, CTSW, CX3CR1, CXCR1, CXCR2, CYB561, DAXX, DAZAP1, DCLRE1A, DCP1B, DCTD, DDB2, DDIT4L, DDX1, DDX24, DDX39A, DEF8, DENND3, DERL1, DGAT2, DGCR8, DHDDS, DIS3L2, DISP1, DMAP1, DMPK, DMRT2, DMWD, DNAJC1, DPEP2, DPH7, DRC2, DRC9, DRG2, DSTN, DTHD1, DUSP12, DUSP2, DUSP5, DUSP8, DYSF, EARS2, ECI2, ECPAS, EED, EFL1, EFNA1, EFNA5, EIF2B5, EIF5B, ELOVL6, ELP3, EML2, ENDOD1, ENPP5, EOMES, EPB41L4A, EPHB1, EPHB4, EPHX4, ERCC3, ERCC5, ERG28, ERMARD, EVA1C, EXOC2, EXOG, EXTL2, EZR, F2R, FAF1, FAM131B, FAM53B, FAM78A, FANCG, FANCI, FASLG, FBXL6, FBXO32, FBXW4, FCGR2A, FCRL6, FCRLB, FFAR2, FGD3, FGFBP2, FGFRL1, FKBP1A, FOXD2, FPR1, FRAT1, FYCO1, FYN, GAL3ST4, GALNT10, GARS1, GDF11, GDPD5, GFI1, GIPC1, GIPR, GLB1L2, GLB1L3, GLO1, GLOD4, GLT1D1, GLTP, GMPS, GNAO1, GNLY, GNPAT, GNRH1, GOSR2, GOT1, GOT2, GPHRA, GPHRB, GPR137B, GPR153, GPR68, GRAMD1A, GRAP2, GRIN2C, GRM2, GTF3A, GTF3C1, GTF3C6, GZMA, GZMH, GZMK, GZMM, HCK, HDAC11, HDGFL3, HECTD3, HENMT1, HHAT, HIVEP3, HLCS, HLX, HNRNPA3, HNRNPLL, HOPX, HOXB8, HOXB9, HOXC4, HOXC5, HSD17B7, HTT, ID2, IDH2, IDNK, IFNG, IFNLR1, IFT172, IFT27, IFT52, IGFBP3, IGSF6, IL10RA, IL12RB1, IL1R2, IL32, ILRUN, IMPA2, INKA2, INPP5E, INTS13, INTS14, INTS7, IRAG1, ITGAL, ITGAX, ITGB1, ITGB1BP1, ITGB7, ITPR3, ITPRIPL1, IVD, JAKMIP1, JAKMIP2, JAML, JHY, JOSD1, JPT2, KANSL3, KATNA1, KATNAL1, KCNQ1, KCNT1, KCP, KCTD6, KEAP1, KHDC1, KIAA1191, KIAA1671, KIF19, KIF21A, KIF22, KIF3B, KLHDC4, KLHL17, KLRC2, KLRC3, KLRD1, KLRG1, KPNA2, LAG3, LAT2, LAX1, LCK, LDAH, LETM1, LGR6, LILRA2, LILRA6, LIMA1, LIMK2, LLGL1, LLGL2, LPCAT1, LPCAT4, LPXN, LRFN3, LRG1, LRP10, LRRC25, LSS, LTBP4, LUC7L, LY9, LYAR, LZTR1, MACF1, MAMDC4, MANEAL, MANSC1, MAP4, MAP4K1, MAPK3, MAPKAP1, MATK, MBOAT7, MCM3, MCOLN2, ME3, MEAF6, MED10, MEI1, MESD, METTL2A, METTL2B, MINDY1, MIPEP, MLH1, MMAA, MNDA, MRPL10, MRPS27, MRPS30, MSANTD3, MSC, MSTO1, MT1E, MTA2, MTMR2, MVB12B, MVK, MXRA7, MYBL1, MYO1G, MYO3B, MYO6, NAA40, NABP2, NADK, NAE1, NAPB, NCALD, NCAPH, NCF2, NCF4, NDEL1, NELFCD, NF2, NFAM1, NFATC2, NFIA, NFYC, NIP7, NKG7, NLRP12, NLRP6, NMUR1, NOD1, NOL10, NPC1, NPL, NSMCE4A, NUAK1, NUAK2, NUCKS1, NUGGC, NUP210, NVL, OAZ2, ODF2, OPTN, ORC5, OSBPL3, OSBPL5, OSBPL7, P4HTM, PACSIN2, PAFAH2, PAK1, PALLD, PARP2, PARP3, PATL2, PBX4, PCBD1, PCBP4, PCID2, PCNA, PCNT, PCNX2, PCSK7, PDCD1, PDCD5, PDGFB, PDGFD, PDGFRB, PDIA6, PDLIM7, PERP, PFKFB4, PFKP, PGAP3, PGD, PHC2, PHF19, PHLDA1, PHPT1, PIF1, PIK3R3, PILRA, PIP4K2A, PKN3, PLCD1, PLEKHA5, PLEKHF1, PLIN5, PLPPR2, POFUT4, POLE3, POMGNT1, POP4, PPFIA3, PPIL1, PPIP5K1, PPP1R13B, PPP1R16B, PPP2R2B, PPP2R5C, PPP3CC, PREP, PRF1, PRIM2, PRKCH, PRKCQ, PRPSAP1, PRR5L, PRSS23, PRXL2C, PSMB2, PSMD11, PSMD14, PTAFR, PTCH1, PTGDR, PTGER2, PTP4A2, PTPN22, PTPN4, PTPN7, PTPRA, PTPRM, PTTG1, PWP1, PYGL, PYHIN1, PYROXD2, PZP, R3HDM4, RAB11FIP3, RAB11FIP5, RAB29, RAB40B, RACGAP1, RAD51D, RALGDS, RAP1GDS1, RAP2A, RAP2B, RARA, RASAL3, RASGEF1A, RASGRP4, RASSF1, RCAN2, RDH10, RDH16, REM2, RETREG3, RETSAT, RFTN1, RGS9, RHEBL1, RHOU, RIC8B, RMDN3, RNF121, RNF130, RNF220, RNF8, RORA, RPAP2, RPP30, RPUSD4, RRAS2, RSAD1, RTCA, RTL6, RTP5, RUNX3, RUSC1, RUVBL1, S1PR1, S1PR5, SAAL1, SAMD3, SATB2, SBK1, SCD5, SCP2, SDHA, SEC24C, SELENOS, SELL, SEMA4C, SEMA4F, SEPTIN11, SEPTIN8, SETBP1, SETD4, SFXN3, SGCB, SGCD, SGSM1, SH2D2A, SH3RF2, SH3RF3, SIGLEC7, SKA2, SKAP1, SLAMF1, SLAMF6, SLAMF7, SLC11A1, SLC12A9, SLC14A1, SLC16A3, SLC16A5, SLC19A1, SLC1A4, SLC1A7, SLC20A1, SLC22A4, SLC25A12, SLC25A17, SLC25A22, SLC25A38, SLC25A4, SLC25A42, SLC25A44, SLC26A11, SLC2A1, SLC35C1, SLC35D2, SLC35F2, SLC35G2, SLC41A3, SLC43A2, SLC44A2, SLC45A4, SLC4A4, SLC52A2, SLC66A3, SLC75A1, SLC8B1, SLC9A9, SLC9B2, SLFN12L, SMAD7, SMARCAL1, SNAP47, SNRPA1, SNTA1, SNX24, SNX5, SOX13, SPATS2, SPCS2, SPEF2, SPEG, SPI1, SPINDOC, SPSB1, SPTBN5, SRP68, SRPRB, SRSF7, SRSF9, SSBP3, SSBP4, SSRP1, ST3GAL5, ST6GALNAC6, ST7, STARD7, STARD9, STAT4, STK25, STK39, STK40, STX1A, STYK1, SUPT7L, SUPV3L1, SURF4, SYNE1, SYNE2, SYNGR3, SYT11, SYTL2, TACC3, TAF1B, TALDO1, TARS1, TBC1D19, TBCD, TBX21, TBXAS1, TCHP, TCOF1, TCTN3, TDRD3, TDRKH, TFDP2, TFR2, TGFBR3, TGIF1, THADA, THEM5, THEMIS, TIGIT, TIMP2, TJAP1, TLR3, TM2D2, TM4SF19, TMCO4, TMEM106C, TMEM109, TMEM116, TMEM14A, TMEM181, TMEM44, TMEM94, TMEM9B, TMIGD2, TMPRSS3, TNF, TNFRSF10C, TNFRSF1A, TNFSF9, TNIP3, TOGARAM2, TOP6BL, TOX, TP53I13, TP53RK, TPRG1, TRAF1, TREM1, TREML2, TRIM3, TRIM32, TRIM46, TRIM65, TRNAU1AP, TRPV2, TSEN34, TSEN54, TSPAN17, TTC16, TTC22, TTC31, TTC38, TUBG2, TXLNA, TXNDC15, UAP1, UBALD2, UBE2R2, UBE2Z, UBQLN4, UBXN10, UCK2, UCKL1, UCP3, UFSP2, ULK3, UNG, URGCP, USP28, VANGL1, VASP, VCAM1, VMA22, VOPP1, VPS26B, VPS45, VSIR, VSTM2B, WBP2, WDCP, WDR54, WDR76, WEE1, WNT1, WNT10B, XBP1, XKR8, XPNPEP1, XPO5, XPO6, YARS1, YPEL1, YWHAQ, ZAP70, ZBTB49, ZBTB9, ZDHHC14, ZDHHC18, ZDHHC24, ZFYVE28, ZKSCAN5, ZNF287, ZNF3, ZNF365, ZNF600, ZNF683, ZNF71, ZNF783, ZNF821, ZNF827, ZNF831, ZNF853, ZPR1, ZSCAN2, ZSCAN22

Column: 13059_2016_1053_MOESM8_ESM.xlsx-Sheet1-GeneSymbol
Genes (845): A2M, AAGAB, ABCA2, ABCA3, ABCB1, ABCC10, ABCD4, ABHD17A, ABHD17C, ABHD6, ABTB1, ACAA2, ACSL5, ACSS1, ACSS2, ACTN1, ACTN3, ACTR5, ADAM22, ADCY9, ADGRG1, ADGRG5, ADHFE1, ADRB2, AGA, AGAP1, AGFG2, AGPAT4, AHNAK, AIFM2, AJM1, ALDH18A1, ALDH1B1, ALG1, ALOX5, ALPK1, ALPL, AMZ2, ANAPC5, ANKMY1, ANKMY2, ANXA4, ANXA6, AP2B1, APOBEC3A, APOBEC3C, APOBEC3D, APOBEC3F, APOBEC3G, APOBEC3H, AQP9, ARAP1, ARF6, ARHGAP10, ARHGAP11A, ARHGAP27, ARHGAP35, ARHGEF12, ARHGEF28, ARL11, ARL4C, ARL6IP1, ARMH3, ARPC5L, ASCL2, ATG16L1, ATL1, ATOSB, ATP1A3, ATP1B3, ATP2B4, ATP6V1B2, ATPAF1, ATXN10, AUTS2, B3GAT1, B4GALT2, B4GALT3, BASP1, BATF, BBS9, BCAP29, BCL3, BCL7B, BFAR, BFSP1, BIN1, BLMH, BMP1, BPNT1, BRD9, BTBD6, BTG3, BTN3A3, BUB3, C11orf21, C12orf75, C19orf12, C1orf21, C1orf216, C3orf18, C5AR1, C5AR2, C8G, C8orf33, CACNA2D2, CACNB3, CADM1, CADM4, CALHM2, CALM1, CALR, CAMK2N1, CAMKK2, CANT1, CAPN2, CAPRIN2, CARD11, CARNS1, CASP7, CBLB, CC2D1B, CCDC102A, CCDC136, CCDC88C, CCDC92, CCNJL, CCR5, CCR7, CD2, CD244, CD248, CD320, CD3E, CD3G, CD6, CD70, CD81, CD8A, CD8B, CD96, CDC14B, CDC25B, CDCA7, CDHR1, CDK5RAP1, CDKN2A, CEP128, CEP250, CEP78, CEP89, CFAP157, CFH, CHST10, CHST12, CIMAP2, CLCF1, CLDND2, CLPTM1L, CLSTN3, CLUH, CMC1, CMKLR1, CNOT11, CNOT9, COL6A2, COPS7B, COQ10A, CPQ, CRACR2A, CROT, CRTAM, CRYBG2, CSF3R, CSNK1E, CSNK2A2, CSTF1, CTBP1, CTSW, CX3CR1, CXCR1, CXCR2, CYB561, DAXX, DAZAP1, DCLRE1A, DCP1B, DCTD, DDB2, DDIT4L, DDX1, DDX24, DDX39A, DEF8, DENND3, DERL1, DGAT2, DGCR8, DHDDS, DIS3L2, DISP1, DMAP1, DMPK, DMRT2, DMWD, DNAJC1, DPEP2, DPH7, DRC2, DRC9, DRG2, DSTN, DTHD1, DUSP12, DUSP2, DUSP5, DUSP8, DYSF, EARS2, ECI2, ECPAS, EED, EFNA1, EFNA5, EIF2B5, EIF5B, ELOVL6, ELP3, EML2, ENDOD1, ENPP5, EOMES, EPB41L4A, EPHB1, EPHB4, EPHX4, ERCC3, ERCC5, ERG28, ERMARD, EVA1C, EXOC2, EXOG, EXTL2, EZR, F2R, FAF1, FAM131B, FAM53B, FAM78A, FANCG, FANCI, FASLG, FBXL6, FBXO32, FBXW4, FCGR2A, FCRL6, FCRLB, FFAR2, FGD3, FGFBP2, FGFRL1, FKBP1A, FOXD2, FPR1, FRAT1, FYCO1, FYN, GAL3ST4, GALNT10, GDF11, GDPD5, GFI1, GIPC1, GIPR, GLB1L2, GLB1L3, GLO1, GLOD4, GLT1D1, GLTP, GMPS, GNAO1, GNLY, GNPAT, GNRH1, GOSR2, GOT1, GOT2, GPHRA, GPHRB, GPR137B, GPR153, GPR68, GRAMD1A, GRAP2, GRIN2C, GRM2, GTF3A, GTF3C1, GTF3C6, GZMA, GZMH, GZMK, GZMM, HCK, HDAC11, HDGFL3, HECTD3, HENMT1, HHAT, HIVEP3, HLCS, HLX, HNRNPA3, HNRNPLL, HOPX, HOXB8, HOXB9, HOXC4, HOXC5, HSD17B7, HTT, ID2, IDH2, IDNK, IFNG, IFNLR1, IFT172, IFT27, IFT52, IGFBP3, IGSF6, IL10RA, IL12RB1, IL1R2, IL32, ILRUN, IMPA2, INKA2, INPP5E, INTS13, INTS14, INTS7, IRAG1, ITGAL, ITGAX, ITGB1, ITGB1BP1, ITGB7, ITPR3, ITPRIPL1, IVD, JAKMIP1, JAKMIP2, JAML, JHY, JOSD1, KANSL3, KATNA1, KATNAL1, KCNQ1, KCNT1, KCP, KCTD6, KEAP1, KHDC1, KIAA1191, KIAA1671, KIF19, KIF21A, KIF22, KIF3B, KLHDC4, KLHL17, KLRC2, KLRC3, KLRC4-KLRK1, KLRD1, KLRG1, KPNA2, LAG3, LAT2, LAX1, LCK, LDAH, LETM1, LGR6, LILRA2, LILRA6, LIMA1, LIMK2, LLGL1, LLGL2, LPCAT1, LPCAT4, LPXN, LRFN3, LRG1, LRP10, LRRC25, LSS, LTBP4, LUC7L, LY9, LYAR, LZTR1, MACF1, MAMDC4, MANEAL, MANSC1, MAP4, MAP4K1, MAPK3, MAPKAP1, MATK, MBOAT7, MCM3, MCOLN2, ME3, MEAF6, MED10, MESD, METTL2A, METTL2B, MINDY1, MIPEP, MLH1, MMAA, MNDA, MRPL10, MRPS27, MRPS30, MSANTD3, MSC, MSTO1, MT1E, MTA2, MTMR2, MVB12B, MVK, MXRA7, MYBL1, MYO1G, MYO3B, MYO6, NAA40, NABP2, NADK, NAE1, NAPB, NCALD, NCAPH, NCF2, NCF4, NDEL1, NELFCD, NF2, NFAM1, NFATC2, NFIA, NFYC, NIP7, NKG7, NLRP12, NLRP6, NMUR1, NOD1, NOL10, NPC1, NPL, NSMCE4A, NUAK1, NUAK2, NUCKS1, NUGGC, NUP210, NVL, OAZ2, ODF2, OPTN, ORC5, OSBPL3, OSBPL5, OSBPL7, P4HTM, PACSIN2, PAFAH2, PAK1, PALLD, PARP2, PARP3, PATL2, PBX4, PCBD1, PCBP4, PCID2, PCNA, PCNT, PCNX2, PCSK7, PDCD1, PDCD5, PDGFB, PDGFD, PDGFRB, PDIA6, PDLIM7, PERP, PFKFB4, PFKP, PGAP3, PGD, PHC2, PHF19, PHLDA1, PHPT1, PIF1, PIK3R3, PILRA, PIP4K2A, PKN3, PLCD1, PLEKHA5, PLEKHF1, PLIN5, POFUT4, POLE3, POMGNT1, POP4, PPFIA3, PPIL1, PPIP5K1, PPP1R13B, PPP1R16B, PPP2R2B, PPP2R5C, PPP3CC, PREP, PRF1, PRIM2, PRKCD, PRKCH, PRKCQ, PRPSAP1, PRR5L, PRSS23, PRXL2C, PSMB2, PSMD11, PSMD14, PTAFR, PTCH1, PTGDR, PTGER2, PTP4A2, PTPN22, PTPN4, PTPN7, PTPRA, PTPRM, PTTG1, PWP1, PYGL, PYHIN1, PYROXD2, PZP, R3HDM4, RAB11FIP3, RAB11FIP5, RAB29, RAB40B, RACGAP1, RAD51D, RALGDS, RAP1GDS1, RAP2A, RAP2B, RARA, RASAL3, RASGEF1A, RASGRP4, RASSF1, RCAN2, RDH10, RDH16, REM2, RETREG3, RETSAT, RFTN1, RGS9, RHEBL1, RHOU, RIC8B, RMDN3, RNF121, RNF130, RNF220, RNF8, RORA, RPAP2, RPP30, RPUSD4, RRAS2, RSAD1, RTCA, RTL6, RUNX3, RUSC1, RUVBL1, S1PR1, S1PR5, SAAL1, SAMD3, SATB2, SBK1, SCD5, SCP2, SDHA, SEC24C, SELENOS, SELL, SEMA4C, SEMA4F, SEPTIN11, SETBP1, SETD4, SFXN3, SGCB, SGCD, SGSM1, SH2D2A, SH3RF2, SH3RF3, SIGLEC7, SKA2, SKAP1, SLAMF1, SLAMF6, SLAMF7, SLC11A1, SLC12A9, SLC14A1, SLC16A3, SLC16A5, SLC19A1, SLC1A4, SLC1A7, SLC20A1, SLC22A4, SLC25A12, SLC25A17, SLC25A22, SLC25A38, SLC25A4, SLC25A42, SLC25A44, SLC26A11, SLC2A1, SLC35C1, SLC35D2, SLC35F2, SLC35G2, SLC41A3, SLC43A2, SLC44A2, SLC45A4, SLC4A4, SLC52A2, SLC66A3, SLC75A1, SLC8B1, SLC9A9, SLC9B2, SLFN12L, SMAD7, SMARCAL1, SNAP47, SNRPA1, SNTA1, SNX24, SNX5, SOX13, SPATS2, SPCS2, SPEF2, SPEG, SPI1, SPINDOC, SPSB1, SPTBN5, SRP68, SRPRB, SRSF7, SRSF9, SSBP3, SSBP4, SSRP1, ST3GAL5, ST6GALNAC6, ST7, STARD7, STARD9, STAT4, STK25, STK39, STK40, STX1A, STYK1, SUPT7L, SUPV3L1, SURF4, SYNE1, SYNE2, SYNGR3, SYT11, SYTL2, TACC3, TAF1B, TALDO1, TARS1, TBC1D19, TBCD, TBX21, TBXAS1, TCHP, TCOF1, TCTN3, TDRD3, TDRKH, TFDP2, TFR2, TGFBR3, TGIF1, THADA, THEM5, THEMIS, TIGIT, TIMP2, TJAP1, TLR3, TM2D2, TM4SF19, TMCO4, TMEM106C, TMEM109, TMEM116, TMEM14A, TMEM181, TMEM44, TMEM94, TMEM9B, TMIGD2, TMPRSS3, TNF, TNFRSF10C, TNFRSF1A, TNFSF9, TNIP3, TOGARAM2, TOP6BL, TOX, TP53I13, TP53RK, TPRG1, TRAF1, TREM1, TREML2, TRIM3, TRIM32, TRIM46, TRIM65, TRNAU1AP, TRPV2, TSEN34, TSEN54, TSPAN17, TTC16, TTC22, TTC31, TTC38, TUBG2, TXLNA, TXNDC15, UAP1, UBALD2, UBE2R2, UBE2Z, UBQLN4, UBXN10, UCK2, UCKL1, UCP3, UFSP2, ULK3, UNG, URGCP, USP28, VANGL1, VASP, VCAM1, VMA22, VOPP1, VPS26B, VPS45, VSIR, VSTM2B, WBP2, WDCP, WDR54, WDR76, WEE1, WNT1, WNT10B, XBP1, XKR8, XPNPEP1, XPO5, XPO6, YARS1, YPEL1, YWHAQ, ZAP70, ZBTB49, ZBTB9, ZDHHC14, ZDHHC18, ZDHHC24, ZFYVE28, ZKSCAN5, ZNF287, ZNF3, ZNF365, ZNF600, ZNF683, ZNF71, ZNF783, ZNF821, ZNF827, ZNF831, ZNF853, ZPR1, ZSCAN2, ZSCAN22

Column: 13059_2016_1053_MOESM6_ESM.xlsx-DMRs_based_on_validated_probes-Ensembl; 13059_2016_1053_MOESM6_ESM.xlsx-DMRs_based_on_validated_probes-Gene_symbol
Genes (150): ADAM33, ADGRD1, AFAP1, AGAP1, AKAP10, ALX4, AMER2, AMER3, ANK2, ARID1B, BCL11B, BDNF, BMP7, C1orf35, CA14, CACNG7, CALCB, CALCR, CD82, CDH18, CELSR3, CHRM2, CHST9, COMP, COX4I1, CPLANE2, CPLX2, CPZ, CRX, DCBLD1, DIP2C, DSCAM, EDNRB, EVX1, FAM222A, FEM1A, FEZF2, FOXD1, FOXF1, FOXL1, GALNT9, GATA4, GLP2R, GRM2, GSDME, GSE1, HAND2, HECW1, HOXC11, HOXC6, HOXD1, HOXD3, INS-IGF2, INSM1, IRX1, IRX4, JAG2, KBTBD8, KCNG3, KCNIP4, KCNK10, KCNQ1, KLK12, KSR2, LCORL, LINGO1, LMTK3, LRMDA, MACROH2A1, MAN1C1, MAP3K6, MAP4K3, MEDAG, METAP1D, MICALL2, MMEL1, MORC2, MYO16, NEUROG1, NKX2-1, NKX2-6, NKX3-2, NPPB, NR2F1, NWD1, OGG1, OPCML, OR11A1, OSR1, PAX4, PAX6, PCDHB15, PCDHB3, PCDHB5, PCDHB6, PCDHB8, PCDHGA10, PCDHGB3, PCDHGC4, PDE10A, PHKG1, PITX1, PKMYT1, PLA2G3, PLA2G7, PLCH2, PPIL2, PPP1R13L, PRAC1, PRLHR, PROX1, PSMC4, RDH8, RTBDN, SAFB2, SALL1, SHANK2, SIX2, SLC13A3, SLC2A9, SLC34A2, SLC6A18, SLC6A5, SLC8A2, SMPD3, SOX1, SPACA1, SPAG6, SSTR5, STAG3, STMN1, SYCN, SYT7, TBX3, TBX4, TDRD10, TMX2, TOX3, TP73, TTC6, UNCX, VSX2, ZBTB9, ZIC1, ZIC4, ZNF154, ZNF264, ZNF385D, ZNF502, ZNF727

Column: 13059_2016_1053_MOESM5_ESM.xlsx-Genes_in_cis-gene_name
Genes (913): A3GALT2, ABCA3, ABHD6, ABLIM2, ABO, ABTB3, ACADVL, ACBD4, ACTN3, ADA, ADAM12, ADAM8, ADAMTS2, ADAMTS5, ADGRA3, ADGRB1, ADGRD1, ADGRE3, ADGRG7, ADNP2, ADORA2A, AEBP1, AFAP1, AFG2B, AGAP1, AGFG2, AHNAK, AKAP6, AKR7A3, ALDH5A1, ALG9, ALOXE3, ALPL, ALS2, ANK3, ANKK1, ANKRD30B, ANKRD39, ANTKMT, ANXA5, ANXA6, AOPEP, AP3B2, AP3M2, APBB1IP, APOBEC3H, APPBP2, ARHGAP10, ARHGAP35, ARHGEF28, ARHGEF4, ARK2N, ARL11, ARL16, ARL4C, ARMC5, ARV1, ASRGL1, ATAT1, ATF7IP2, ATG101, ATP5MC2, ATP9B, AXIN2, B3GAT1, B3GNT8, BAIAP2, BARHL2, BBX, BCL11B, BEST1, BICDL2, BLK, BLMH, BMP7, BNIP1, BOD1L1, BRD9, BTBD6, BTNL8, BYSL, C1QB, C1QL2, C1QTNF6, C1orf174, C1orf185, C20orf204, C2orf76, C5AR1, C8orf90, CA10, CA11, CA6, CACNA1E, CACNA1I, CADM1, CALHM1, CALHM2, CAMK2N1, CAMKMT, CAPN2, CAPN5, CAVIN3, CCBE1, CCDC152, CCL1, CCN3, CCNI2, CCR5, CCT6A, CD14, CD248, CD3E, CD55, CD70, CD81, CD8A, CD93, CDHR1, CDKL4, CDR2, CEBPG, CELF4, CELSR3, CEP120, CEP15, CFAP52, CHD3, CHFR, CHGB, CHMP7, CHRNA7, CHST15, CIAPIN1, CLCF1, CLEC4G, CLIP3, CLVS2, CNOT11, CNOT9, COL5A3, COPS8, COQ3, COX19, CPLANE2, CPNE1, CPNE8, CPVL, CRACR2A, CROCC2, CRTAM, CRTC2, CRTC3, CSF3R, CSGALNACT1, CSMD2, CSRP1, CST1, CTPS1, CTTNBP2NL, CUL7, CWC27, CYB5R1, CYB5R2, CYLD, CYP27A1, CYP4F22, CYTH3, DACT2, DAW1, DBF4B, DBH, DCAKD, DCBLD1, DCSTAMP, DDX24, DDX27, DDX43, DDX51, DDX54, DENND3, DGKA, DGKQ, DIDO1, DIP2C, DISP3, DKK3, DLG5, DLX5, DLX6, DMPK, DMRT2, DNAI3, DNAJA3, DNAJC1, DNAJC18, DNAJC3, DNPEP, DNTTIP1, DOK7, DPEP2, DPPA4, DPYSL4, DRG2, DTD1, DTNBP1, DUSP8, DVL2, DYRK1A, DYRK2, EBF1, ECE1, EFNA1, EHHADH, EHMT2, EIF2B3, EIF3B, EIF4EBP3, ELF2, ELL2, ELOVL6, EMC6, EML2, EN2, ENPEP, ENY2, EOMES, EPHA3, EPHA6, EPHB2, EPHB3, ERCC3, ERGIC1, ERICH1, ETFA, EXOC3, EXOC5, EXOSC8, FAAP100, FAAP20, FABP5, FAF1, FAM13C, FAM171A1, FAM234A, FAM234B, FAM53B, FANCI, FAXC, FBLL1, FBXL16, FBXL4, FBXL6, FEM1B, FEZF1, FGF3, FGF4, FGFR1, FGFR2, FHIT, FHL2, FIGN, FIGNL1, FITM2, FLAD1, FOXA1, FOXB1, FOXL1, FOXP2, FOXQ1, FTSJ3, FZD10, GAB4, GAL3ST4, GATA3, GCA, GCDH, GDF11, GGH, GGT5, GJE1, GLB1L2, GLCCI1, GLOD4, GLTPD2, GM2A, GNA12, GNAO1, GORAB, GOT1, GP5, GPANK1, GPAT2, GPER1, GPR12, GPR137B, GPR153, GPR22, GPR37, GRAMD1A, GRB10, GRM2, GSDMB, GSDME, GSS, GTF3A, GTPBP3, GTPBP4, GTSF1, GZMM, H2BC4, HADHB, HAL, HAX1, HDAC11, HDAC9, HDGFL3, HDHD5, HES4, HLA-DPA1, HLA-DQA1, HLA-DQB1, HLA-DRB5, HLTF, HNRNPAB, HOXA1, HOXC4, HOXD1, HOXD10, HOXD8, HOXD9, HP, HPD, HPGDS, HS3ST1, HS6ST3, HSD3B2, HSPA12A, HSPE1, HSPG2, HTR6, HTRA3, IBA57, ID3, IFI27L1, IFITM5, IFNGR1, IGF1, IGF1R, IGHMBP2, IGSF21, IGSF9B, IK, IL1R2, IL32, ILDR1, ILF2, ILRUN, INF2, INPP5E, IQCN, ITGAL, ITGAX, ITGB7, ITPK1, ITPR3, ITPRIPL1, JAKMIP1, JPT2, KANK3, KARS1, KAZN, KBTBD11, KCNA10, KCNG2, KCNS1, KCNU1, KCNV1, KIF22, KIZ, KLHDC4, KLHL29, KLHL3, KLHL32, KNDC1, KRABD1, KRT72, LAG3, LAMB2, LAMC3, LCN9, LDHD, LEF1, LEP, LHCGR, LIMS2, LOC124900286, LONP1, LPCAT1, LPCAT2, LPCAT4, LRATD1, LRFN3, LRMDA, LRR1, LRRC4, LRRC46, LRRC4C, LRRC55, LTA, LTO1, LUZP1, LYAR, LYPD6B, LYSMD4, MACF1, MACROH2A1, MAD1L1, MAK, MALL, MALSU1, MAN1C1, MAP2K5, MAP3K21, MAP3K6, MAP4K1, MAPRE3, MARCHF3, MARCO, MAT2A, MATK, MB21D2, MBOAT7, MCF2L, MCOLN2, MDGA1, MECR, MED13, MEGF6, MEN1, MESD, METTL26, METTL9, MGST1, MGST3, MIB1, MICA, MICALL2, MKLN1, MLH1, MMP23B, MMP27, MNAT1, MOCS1, MORN4, MPHOSPH6, MRPL21, MRPL22, MRPS11, MRPS18B, MSC, MSR1, MSRA, MSRB2, MT1F, MTA3, MTMR3, MTX2, MVB12B, MYCBPAP, MYO3B, MYO5B, MYO6, MYOT, NAA20, NAE1, NAPSA, NARS2, NAXD, NBPF3, NCAM1, NCCRP1, NCR3, NDST3, NDUFS5, NECAB2, NEFH, NEIL2, NELL2, NEO1, NEU1, NEUROG1, NFATC2, NFYC, NGEF, NHLRC1, NIPSNAP2, NKG7, NKX3-2, NKX6-1, NLRP2, NLRP6, NMRAL1, NMT2, NMUR1, NOP56, NOS2, NRAP, NRCAM, NRM, NRSN2, NSG1, NT5E, NUAK2, NUGGC, NUPR2, OBP2A, OBSCN, OCEL1, OPCML, OPN1SW, OSBPL2, OSBPL3, OSBPL5, OSTM1, OTOF, OXGR1, PABPC4, PAFAH1B3, PAFAH2, PAK1IP1, PAOX, PAPSS1, PATL2, PAX5, PAX9, PCCA, PCDH15, PCDHA2, PCDHA4, PCDHA6, PCDHB10, PCDHB15, PCDHB2, PCDHB9, PCDHGA10, PCDHGA7, PCDHGA9, PCDHGB2, PCDHGB6, PCDHGB7, PCGF3, PCK1, PCSK2, PCTP, PDCD11, PDE3B, PDE4A, PDE4DIP, PDE7A, PDGFB, PDZD8, PEG3, PEPD, PGAP4, PGF, PHF2, PHGDH, PIGT, PIK3C3, PIK3IP1, PIK3R3, PIP4K2A, PIP4P2, PITPNC1, PIWIL1, PKP3, PLAUR, PLBD1, PLCE1, PLCH2, PLEKHA4, PLEKHB1, PLEKHO2, PLOD3, PMEPA1, PNMA8A, POMGNT1, POPDC2, POU3F2, PPFIA1, PPFIBP2, PPP1R13L, PPP1R16B, PPP1R1B, PPP1R9A, PPP2CB, PPP2R2B, PRB3, PRDM1, PRDM13, PRDM16, PREP, PRKCI, PRKD1, PRMT3, PROCR, PRR7, PRRT1, PRRX1, PRSS16, PRSS21, PSEN1, PSMD11, PSMG3, PSMG4, PTF1A, PTPN22, PTPN4, PTPN7, PTPRN2, PTPRZ1, PTTG1, PVALB, PYCR3, PYHIN1, QTMAN, RAB11FIP4, RAB11FIP5, RALGAPA2, RAN, RANBP1, RAPGEFL1, RARS1, RASAL3, RASGEF1A, RASGRF1, RASSF1, RASSF10, RBIS, RBM19, RBM23, RBM43, RBPJ, RC3H1, RCAN2, RCN1, RDH10, REELD1, RETREG3, RETSAT, RGS9, RHEBL1, RHPN1, RIDA, RIMS1, RIN1, RIN2, RIT2, RITA1, RMDN3, RNASET2, RND3, RNF175, RNF180, RNF212, RNF43, RPH3A, RPL14, RPL38, RPL39L, RPL7A, RPRM, RPS16, RPS26, RPS6KC1, RRP12, RTN4R, RUFY4, S1PR5, SAA4, SAAL1, SAP30, SARDH, SAYSD1, SBK1, SCAMP2, SCAND3, SCGB3A2, SDK1, SDK2, SDR42E1, SEC14L1, SEC16A, SEC31B, SELENOM, SELENOS, SEM1, SEMA4B, SEMA4F, SEPTIN11, SEPTIN8, SERPINB1, SETD5, SFRP1, SFXN1, SFXN3, SGCD, SGK1, SH2D2A, SHE, SIX3, SKAP1, SLC12A7, SLC17A9, SLC1A7, SLC20A1, SLC22A17, SLC25A1, SLC25A12, SLC25A22, SLC25A3, SLC25A42, SLC2A2, SLC2A9, SLC35A4, SLC35C1, SLC41A3, SLC49A3, SLC52A2, SLC66A3, SLC6A5, SLC8B1, SLITRK5, SMG6, SMOC2, SMPDL3A, SNAI2, SNPH, SNTG1, SORL1, SOX1, SOX9, SPAG6, SPART, SPEF2, SPEG, SPG7, SPHKAP, SPOCK2, SPRR2F, SRP68, SRPRB, ST3GAL4, ST3GAL5, STARD7, STEAP3, STMND1, STON1-GTF2A1L, STOX2, STX8, SUGT1, SULT4A1, SUSD4, SYCE1, SYCP2L, SYNGAP1, SYT3, SYT5, TACR3, TACSTD2, TAMALIN, TAMM41, TANGO6, TARS3, TBC1D12, TBC1D16, TBX3, TBX4, TBX5, TCERG1L, TCF7, TCL1A, TCP1, TCTN3, TDRD1, TDRKH, TECPR1, TEX261, TFR2, THEM4, THNSL1, TIMM22, TIMM50, TLE3, TLR2, TLR5, TMCO4, TMED3, TMEM101, TMEM109, TMEM125, TMEM132D, TMEM161B, TMEM165, TMEM214, TMEM238L, TMEM25, TMEM273, TMEM80, TMEM9B, TMIE, TMIGD2, TMUB1, TNF, TNFAIP2, TNFRSF25, TNFSF13B, TNNI2, TOGARAM2, TONSL, TOR3A, TP53I3, TP53TG3D, TPO, TPRG1L, TRABD2A, TRAF3IP3, TRIB2, TRIM27, TRIM63, TRIM65, TRPC6, TRPC7, TRPM5, TSPYL5, TSSK6, TTC6, TUBG2, TUBGCP3, TULP4, TXK, TXNL4A, TYSND1, UAP1L1, UBA7, UBD, UBE2Q1, UCK2, UNC45B, USP28, USP44, UTP15, UXS1, VPS11, VPS28, VPS37C, VRK1, VSIG10, VSTM2A, VSTM2B, WARS2, WDCP, WDFY3, WDR7, WHRN, WNT7A, WRAP73, WWC2, XPO5, XRRA1, XYLT2, ZAP70, ZC3HC1, ZDHHC14, ZDHHC24, ZFAND2A, ZFP42, ZFP57, ZFYVE28, ZIC1, ZIC4, ZKSCAN5, ZMYND11, ZNF132, ZNF135, ZNF154, ZNF214, ZNF236, ZNF239, ZNF251, ZNF285, ZNF311, ZNF365, ZNF385D, ZNF391, ZNF396, ZNF404, ZNF43, ZNF502, ZNF512B, ZNF517, ZNF518B, ZNF526, ZNF577, ZNF644, ZNF662, ZNF683, ZNF707, ZNF746, ZNF821, ZNF835, ZSCAN22

Column: 13059_2016_1053_MOESM5_ESM.xlsx-Genes_in_cis-GeneSymbol
Genes (914): A3GALT2, ABCA3, ABHD6, ABLIM2, ABO, ABTB3, ACADVL, ACBD4, ACTN3, ADA, ADAM12, ADAM8, ADAMTS2, ADAMTS5, ADGRA3, ADGRB1, ADGRD1, ADGRE3, ADGRG7, ADNP2, ADORA2A, AEBP1, AFAP1, AFG2B, AGAP1, AGFG2, AHNAK, AKAP6, AKR7A3, ALDH5A1, ALG9, ALOXE3, ALPL, ALS2, ANK3, ANKK1, ANKRD30B, ANKRD34A, ANKRD39, ANTKMT, ANXA5, ANXA6, AOPEP, AP3B2, AP3M2, APBB1IP, APOBEC3H, APPBP2, ARHGAP10, ARHGAP35, ARHGEF28, ARHGEF4, ARK2N, ARL11, ARL16, ARL4C, ARMC5, ARV1, ASRGL1, ATAT1, ATF7IP2, ATG101, ATP5MC2, ATP9B, AXIN2, B3GAT1, B3GNT8, BAIAP2, BARHL2, BBX, BCL11B, BEST1, BICDL2, BLK, BLMH, BMP7, BNIP1, BOD1L1, BRD9, BTBD6, BTNL8, BYSL, C10orf67, C1QB, C1QL2, C1QTNF6, C1orf174, C1orf185, C20orf204, C2orf76, C5AR1, CA10, CA11, CA6, CACNA1E, CACNA1I, CADM1, CALHM1, CALHM2, CAMK2N1, CAMKMT, CAPN2, CAPN5, CATSPERQ, CAVIN3, CCBE1, CCDC152, CCL1, CCL3L3, CCNI2, CCR5, CCT6A, CD14, CD248, CD3E, CD55, CD70, CD81, CD8A, CD93, CDHR1, CDKL4, CDR2, CEBPG, CELF4, CELSR3, CEP120, CEP15, CFAP52, CHD3, CHFR, CHGB, CHMP7, CHRNA7, CHST15, CIAPIN1, CLCF1, CLEC4G, CLIP3, CLVS2, CNOT11, CNOT9, COL5A3, COPS8, COQ3, COX19, CPLANE2, CPNE1, CPNE8, CPVL, CRACR2A, CRTAM, CRTC2, CRTC3, CSF3R, CSGALNACT1, CSMD2, CSRP1, CST1, CTPS1, CTTNBP2NL, CUL7, CWC27, CYB5R1, CYB5R2, CYLD, CYP27A1, CYP4F22, CYTH3, DACT2, DAW1, DBF4B, DBH, DCAKD, DCBLD1, DCSTAMP, DDX24, DDX27, DDX43, DDX51, DDX54, DENND3, DGKA, DGKQ, DIDO1, DIP2C, DISP3, DKK3, DLG5, DLX5, DLX6, DMPK, DMRT2, DNAI3, DNAJA3, DNAJC1, DNAJC18, DNAJC3, DNPEP, DNTTIP1, DOK7, DPEP2, DPPA4, DPYSL4, DRG2, DTD1, DTNBP1, DUSP8, DVL2, DYRK1A, DYRK2, EBF1, ECE1, EFNA1, EHHADH, EHMT2, EIF2B3, EIF3B, EIF4EBP3, ELF2, ELL2, ELOVL6, EMC6, EML2, EN2, ENPEP, ENY2, EOMES, EPHA3, EPHA6, EPHB2, EPHB3, ERCC3, ERGIC1, ERICH1, ETFA, EXOC3, EXOC5, EXOSC8, FAAP100, FAAP20, FABP5, FAF1, FAM13C, FAM171A1, FAM234A, FAM234B, FAM53B, FANCI, FAXC, FBLL1, FBXL16, FBXL4, FBXL6, FEM1B, FEZF1, FGF3, FGF4, FGFR1, FGFR2, FHIT, FHL2, FIGN, FIGNL1, FITM2, FLAD1, FOXA1, FOXB1, FOXL1, FOXP2, FOXQ1, FTSJ3, FZD10, GAB4, GAL3ST4, GATA3, GCA, GCDH, GDF11, GGH, GGT5, GJE1, GLB1L2, GLCCI1, GLOD4, GLTPD2, GM2A, GNA12, GNAO1, GORAB, GOT1, GP5, GPANK1, GPAT2, GPER1, GPR12, GPR137B, GPR153, GPR22, GPR37, GRAMD1A, GRB10, GRM2, GSDMB, GSDME, GSS, GTF3A, GTPBP3, GTPBP4, GTSF1, GZMM, HADHB, HAL, HAX1, HDAC11, HDAC9, HDGFL3, HDHD5, HES4, HLA-DPA1, HLA-DQA1, HLA-DQB1, HLA-DRB5, HLTF, HNRNPAB, HOXA1, HOXC4, HOXD1, HOXD10, HOXD8, HOXD9, HP, HPD, HPGDS, HS3ST1, HS6ST3, HSD3B2, HSPA12A, HSPE1, HSPG2, HTR6, HTRA3, IBA57, ID3, IER3IP1, IFI27L1, IFITM5, IFNGR1, IGF1, IGF1R, IGHMBP2, IGSF21, IGSF9B, IK, IL1R2, IL32, ILDR1, ILF2, ILRUN, INF2, INPP5E, IQCN, ITGAL, ITGAX, ITGB7, ITPK1, ITPR3, ITPRIPL1, JAKMIP1, KANK3, KARS1, KAZN, KBTBD11, KCNA10, KCNG2, KCNS1, KCNU1, KCNV1, KIF22, KIZ, KLHDC4, KLHL29, KLHL3, KLHL32, KNDC1, KRABD1, KRT72, LAG3, LAMB2, LAMC3, LCN9, LDHD, LEF1, LEP, LHCGR, LHX1, LIMS2, LONP1, LPCAT1, LPCAT2, LPCAT4, LRATD1, LRFN3, LRMDA, LRR1, LRRC4, LRRC46, LRRC4C, LRRC55, LTA, LTO1, LUZP1, LYAR, LYPD6B, LYSMD4, MACF1, MACROH2A1, MAD1L1, MAK, MALL, MALSU1, MAN1C1, MAP2K5, MAP3K21, MAP3K6, MAP4K1, MAPRE3, MARCHF3, MARCO, MAT2A, MATK, MB21D2, MBOAT7, MCF2L, MCOLN2, MDGA1, MECR, MED13, MEGF6, MEN1, MESD, METTL26, METTL9, MGST1, MGST3, MIB1, MICA, MICALL2, MKLN1, MLH1, MMP23B, MMP27, MNAT1, MOCS1, MORN4, MPHOSPH6, MRPL21, MRPL22, MRPS11, MRPS18B, MRPS21, MSC, MSR1, MSRA, MSRB2, MT1F, MTA3, MTMR3, MTX2, MVB12B, MYCBPAP, MYO3B, MYO5B, MYO6, MYOT, NAA20, NAE1, NAPSA, NARS2, NAXD, NBPF3, NCAM1, NCCRP1, NCR3, NDST3, NDUFS5, NECAB2, NEFH, NEIL2, NELL2, NEO1, NEU1, NEUROG1, NFATC2, NFYC, NGEF, NHLRC1, NIPSNAP2, NKG7, NKX3-2, NKX6-1, NLRP2, NLRP6, NMRAL1, NMT2, NMUR1, NOP56, NOS2, NRAP, NRCAM, NRM, NRSN2, NSG1, NT5E, NUAK2, NUGGC, NUPR2, OBP2A, OBSCN, OCEL1, OPCML, OPN1SW, OSBPL2, OSBPL3, OSBPL5, OSTM1, OTOF, OXGR1, PABPC4, PAFAH1B3, PAFAH2, PAK1IP1, PAOX, PAPSS1, PATL2, PAX5, PAX9, PCCA, PCDH15, PCDHA2, PCDHA4, PCDHA6, PCDHB10, PCDHB15, PCDHB2, PCDHB9, PCDHGA10, PCDHGA7, PCDHGA9, PCDHGB2, PCDHGB6, PCDHGB7, PCGF3, PCK1, PCSK2, PCTP, PDCD11, PDE3B, PDE4A, PDE4DIP, PDE7A, PDGFB, PDZD8, PEG3, PEPD, PGAP4, PGF, PHF2, PHGDH, PIGT, PIK3C3, PIK3IP1, PIK3R3, PIP4K2A, PIP4P2, PITPNC1, PIWIL1, PKP3, PLAUR, PLBD1, PLCE1, PLCH2, PLEKHA4, PLEKHB1, PLEKHO2, PLOD3, PMEPA1, PNMA8A, POMGNT1, POPDC2, POU3F2, PPFIA1, PPFIBP2, PPP1R13L, PPP1R16B, PPP1R1B, PPP1R9A, PPP2CB, PPP2R2B, PRB3, PRDM1, PRDM13, PRDM16, PREP, PRKCI, PRKD1, PRMT3, PROCR, PRR7, PRRT1, PRRX1, PRSS16, PRSS21, PSEN1, PSMD11, PSMG3, PSMG4, PTF1A, PTPN22, PTPN4, PTPN7, PTPRN2, PTPRZ1, PTTG1, PVALB, PYCR3, PYHIN1, QTMAN, RAB11FIP4, RAB11FIP5, RALGAPA2, RAN, RANBP1, RAPGEFL1, RARS1, RASAL3, RASGEF1A, RASGRF1, RASSF1, RASSF10, RBIS, RBM19, RBM23, RBM43, RBPJ, RC3H1, RCAN2, RCN1, RDH10, RETREG3, RETSAT, RGS9, RHEBL1, RHPN1, RIDA, RIMS1, RIN1, RIN2, RIT2, RITA1, RMDN3, RNASET2, RND3, RNF175, RNF180, RNF212, RNF43, RPH3A, RPL14, RPL38, RPL39L, RPL7A, RPRM, RPS16, RPS26, RPS6KC1, RRP12, RTN4R, RUFY4, S1PR5, SAA4, SAAL1, SAP30, SARDH, SAYSD1, SBK1, SCAMP2, SCAND3, SCGB3A2, SCO2, SDK1, SDK2, SDR42E1, SEC14L1, SEC16A, SEC31B, SELENOM, SELENOS, SEMA4B, SEMA4F, SEPTIN11, SERPINB1, SETD5, SFRP1, SFXN1, SFXN3, SGCD, SGK1, SH2D2A, SHE, SIX3, SKAP1, SLC12A7, SLC17A9, SLC1A7, SLC20A1, SLC22A17, SLC25A1, SLC25A12, SLC25A22, SLC25A3, SLC25A42, SLC2A2, SLC2A9, SLC35A4, SLC35C1, SLC41A3, SLC49A3, SLC52A2, SLC66A3, SLC6A5, SLC8B1, SLITRK5, SMG6, SMOC2, SMPDL3A, SNAI2, SNPH, SNTG1, SORL1, SOX1, SOX9, SPAG6, SPART, SPEF2, SPEG, SPG7, SPHKAP, SPOCK2, SPRR2F, SRP68, SRPRB, ST3GAL4, ST3GAL5, STARD7, STEAP3, STMND1, STON1-GTF2A1L, STOX2, STX8, SUGT1, SULT4A1, SUSD4, SYCE1, SYCP2L, SYNGAP1, SYT3, SYT5, TACR3, TACSTD2, TADA2A, TAMALIN, TAMM41, TANGO6, TARS3, TBC1D12, TBC1D16, TBX3, TBX4, TBX5, TCERG1L, TCF7, TCL1A, TCP1, TCTN3, TDRD1, TDRKH, TECPR1, TEX261, TFR2, THEM4, THNSL1, TIMM22, TIMM50, TLE3, TLR2, TLR5, TMCO4, TMED3, TMEM101, TMEM109, TMEM125, TMEM132D, TMEM161B, TMEM165, TMEM214, TMEM238L, TMEM25, TMEM273, TMEM80, TMEM9B, TMIE, TMIGD2, TMUB1, TNF, TNFAIP2, TNFRSF25, TNFSF13B, TNNI2, TOGARAM2, TONSL, TOR3A, TP53I3, TP53TG3D, TPO, TPRG1L, TRABD2A, TRAF3IP3, TRIB2, TRIM27, TRIM63, TRIM65, TRPC6, TRPC7, TRPM5, TSPYL5, TSSK6, TTC6, TUBG2, TUBGCP3, TULP4, TXK, TXNL4A, TYSND1, UAP1L1, UBA7, UBD, UBE2Q1, UCK2, UNC45B, USP28, USP44, UTP15, UXS1, VPS11, VPS28, VPS37C, VRK1, VSIG10, VSTM2A, VSTM2B, WARS2, WDCP, WDFY3, WDR7, WHRN, WNT7A, WRAP73, WWC2, XPO5, XRRA1, XYLT2, ZAP70, ZC3HC1, ZDHHC14, ZDHHC24, ZFAND2A, ZFP42, ZFP57, ZFYVE28, ZIC1, ZIC4, ZKSCAN5, ZMYND11, ZNF132, ZNF135, ZNF154, ZNF214, ZNF236, ZNF239, ZNF251, ZNF285, ZNF311, ZNF365, ZNF385D, ZNF391, ZNF396, ZNF404, ZNF43, ZNF502, ZNF512B, ZNF517, ZNF518B, ZNF526, ZNF577, ZNF644, ZNF662, ZNF683, ZNF707, ZNF746, ZNF805, ZNF821, ZNF835, ZSCAN22
